Gene lists read by software from the paper's tables and supplementary files (Rummagene). Names were converted to human gene symbols, whatever the organism studied; row order is not kept.

Genes (9): PPARGC1A, GLYATL1, MMP1, MTUS1, MSRA, KCNJ11, HSPA1A, TRAP1, OSBPL1A
Column: 41598_2024_Article_85035.nxml-Table_1-Gene_symbol

Genes (1986): NDUFAF5, PC, CYP24A1, AQP8, DDAH2, COQ10A, PPP2R1A, LTAP1, ANTKMT, MGST1, WARS2, FKBP8, UQCRQ, SLC25A4, COQ8B, PRKAA1, NT5M, ATG9B, NDUFA1, NTHL1, NDUFC2-KCTD14, MRPL35, ARMCX1, CASP7, MMAB, DHX32, ATPSCKMT, FOXRED1, AMMECR1, FAM185A, DEPP1, ECHDC3, NDUFA6, OTC, SLC25A6, MCL1, DAO, HIP1R, CYRIB, MEF2D, ACAD10, MAP1B, SCCPDH, NDUFV1, HIGD1B, METTL17, GSR, NUDT5, SFXN2, MRPS25, UBL4B, DNA2, SEPTIN4, ACSL3, GK, GPS2, ESRRA, SYBU, ACAT2, SDHAF3, RTN4IP1, RIDA, MRPL38, RAC2, DELE1, CPT1C, OCIAD1, NDUFA12, DNAJC28, SLC8A1, CYBB, NIPSNAP2, C6orf136, PMPCB, FBXO7, QRSL1, IDH3G, ABCB7, DHRS1, CYP1B1, RCC1L, TRMT10B, UQCRC2, ACSM4, NUBPL, DEGS1, MOCS1, COA4, PNPO, DDIT4, PPARA, PDE12, SLC8B1, BOK, MRPL17, RPS27A, MCRIP2, XPNPEP3, CRTC2, ACOT2, DLST, EHHADH, TGM2, PDHB, MTERF4, MRPL12, DISC1, NOL3, NDUFAF1, UQCC3, HIF3A, PPP3CA, ALDH9A1, MGARP, CCDC51, SUCLG2, SFXN3, ISCU, CLPB, FHIT, NT5DC2, PRELID3A, GLS2, CYP27A1, MEF2C, COQ4, GNE, PTRH1, NDFIP2, MRPL9, AGTR2, CKMT1B, PDK1, PCCA, ADPRS, TRMU, MRPS33, GATM, FAM162A, LOC102724023, BCL2A1, NRF1, NMNAT3, P2RY1, IFIT3, COA3, ACSF2, ZNF205, PRKAG2, ELAVL1, GJA1, HEBP1, ATCAY, MRPL41, ALDH5A1, ANGEL2, HJURP, PPP6C, NDUFB6, ACCS, ACSS1, MTFR1L, YWHAG, NAXE, SDHC, CWC15, TOMM22, OPA1, MPG, MDH1, MIX23, C9orf72, QARS1, AGPS, ACOT1, BAG4, CAMKK2, ERCC6L2, MRPS35, SLC25A33, TIMM22, POLRMT, PLA2G2A, ATP13A2, GUF1, THOP1, MMAA, PINK1, ACAD9, ATG3, AADAT, ADAP2, AKT3, ABHD6, LIAS, MYH7, POLG, GPAM, TMEM177, SOX4, TUFM, LACTB, PYCARD, AFG1L, XPC, MRPL28, TIMM23B, ABHD11, PRKCD, SDHAF2, RNF31, RMND1, C8orf82, AIP, SHMT2, SLC25A16, NLRP5, CNR1, VPS11, HSPA4, CDS2, PYCR2, TP73, TERT, MTRFR, COQ6, DLAT, ALDH1B1, ARRB2, SOD2, DCPS, TACO1, MIMS2, LONP1, DYNLL1, CYC1, MRPS15, NDUFS2, C14orf119, ARG2, ACAT1, IBA57, FLVCR1, NDUFB11, SLC25A47, DHRS4, RSAD1, MTHFS, SP140, LEPROT, NMT1, HIF1A, FLCN, ME1, CFAP91, MCCC1, CERT1, ALB, TRIM31, AKR1B10, PERP, LYRM4, SLC22A4, MRPS6, GLYATL3, BCKDK, ACADVL, IRGM, SDHD, MRPL16, NDUFB2, ARL2BP, HDHD3, COX10, NUDT8, ACTR10, LIPT2, LYRM1, GABARAPL1, MCAT, AHCYL1, NAPG, GSK3A, CASP8, SLC2A1, HSPA1A, MRPL47, PINX1, DHRS2, ACLY, CYP2D7, MAPK11, TMEM14A, NR1D1, SLC25A41, SNN, OGDH, ISOC2, TRUB2, MRPL57, CPT2, MRPS14, SPRYD4, HSD17B12, RAB29, PPP3CC, MCEE, NDUFA7, MX2, MCUB, PCF11, MT-ND3, PFDN2, MRPL52, MAPK14, ARAF, WDR81, AARS1, SLC25A19, PISD, LMAN1, USP48, SLC25A22, ARMCX2, MTG2, TBL1X, DNM1, IDE, PYROXD2, YWHAE, PRKAG1, SRI, THEM4, ADCK1, NEU4, TIMM17B, RAF1, MRPL55, CASQ1, RAB3A, ALDH18A1, IVD, COQ3, COX6B1, MAOA, MRPL39, WIPI2, ZDHHC8, REEP1, PRKCA, NDUFA2, NME1, NDUFB1, NRP1, PLA2G4F, SLC25A5, MTCH1, SLC25A46, TAT, ATXN3, OXSM, STMP1, NPEPPS, PXMP2, UQCRHL, PCTP, COX8A, STAT2, BCL2L2, THEM5, PLD6, YARS2, DHX30, PABPC5, CCN6, SLC25A28, NUDT2, TIMM8A, SOX10, PGRMC1, HSD17B10, CYP27B1, LIG3, APEX1, CREB1, HADHB, FNIP1, KLK6, ACE, PLSCR3, MTFP1, RANBP2, CAV2, DUT, MSRB3, MRPS9, MTX3, IFI27L2, WWOX, NNT, PDSS2, PAGE4, COL7A1, SACS, MMADHC, IAPP, DGAT2, NAXD, RELA, ACO1, ACSM6, TIMCC, PRIMPOL, ASS1, GPER1, ATG2A, RNASEL, FASTKD1, SLC25A48, FYN, NOCT, YKT6, LYN, HMGN5, TMEM126A, PNPLA8, NDUFV2, MRPL34, CHCHD2, OAS1, MCU, MIGA1, GNRH1, MTERF3, ECHS1, MSTO1, CHCHD5, CRY1, HOGA1, AKAP1, GRHPR, SHC1, RPUSD4, HCCS, STING1, L2HGDH, PDSS1, TGS1, MTARC2, NDUFA11, ILF3, DMAC2L, NOL7, MRPL21, MT-ND5, RMDN1, EXD2, CASP3, DNAJC5, MT-ND2, SIRT2, ARMCX6, ZNF217, TSPO, UQCRB, CAPN1, MRPS18C, MTOR, BLOC1S1, IGF1, FASTKD3, COX19, WDR26, HAX1, CHCHD3, PDF, CAT, CDK5RAP1, FTMT, LARS2, SUOX, KANK2, COX4I2, INF2, GATC, FH, CPS1, PRODH, FAM110B, MAPK1, MICOS13, FEZ1, MRPL1, COQ7, MAP1LC3B2, UBC, LGALS3, VASN, ULK1, ERN1, BCL2, PYURF, CHCHD1, CASP4, METTL8, NCOA2, NDRG4, TOMM7, MARCHF5, D2HGDH, TOMM70, TP53BP2, UQCRC1, NCOA6, HSPA1B, ACADSB, MPC1, MRPL32, MPV17, MMUT, UCP2, TNRC18, MYO19, TMEM126B, DCN, HDAC6, MTCH2, MAFF, REXO2, SPATA7, TH, BCAP31, TCL1A, NCOR1, NDUFB3, MT-ND4L, LIPT1, BAP1, E2F1, TSFM, DMAC1, TXNRD3, AKT2, ATG7, NGB, CHCHD4, YBEY, CARD19, DMAC2, ETFRF1, TRMT1, ANK2, DECR1, SLC25A51, COA8, ACACB, MTHFD2, GLYCTK, C15orf61, HK2, UCP3, MRPL15, RDH13, UQCRH, HAO2, HSPA13, TOP3A, KIFBP, SLC25A21, ETHE1, WDR45, HIBADH, CPT1B, QTRT1, ATP5MGL, FOXK2, SFXN1, TPPP, ATPAF1, ABCF2, ABHD5, CASP8AP2, PDHA2, DAOA, SIRT4, KRAS, UBE2D3, CEBPA, SNCA, SLC25A11, ASAH2, PSEN1, BHLHA15, FPGS, BBC3, SPATA19, PPRC1, ATP5MF-PTCD1, CYB5A, OAT, DNAJC4, SPR, FARS2, PPARGC1B, ACOT11, ACSL4, SLC3A1, CCR7, SLC44A2, ACP6, NENF, HS1BP3, ABCD2, TDRKH, TIMM17A, TRMT5, HAUS3, SLC25A26, COX7A2L, STXBP1, BCL2L10, AIFM3, ENDOG, PI4K2A, MGST3, ACSM5, MRPL45, PTPN1, STAP1, RUMY1, ERBB4, LIPF, SOD1, RAD51, TFDP1, MRPL51, BCKDHB, ARMC1, LRRC10, GNPAT, PPP2R3C, IFI6, USP30, GATD3, DDIT3, KCNJ11, OCIAD2, GLDC, HINT1, MACC1, CLN8, TMEM143, HSPE1, TRAP1, METTL15, NOD2, SLC25A27, FUNDC1, SMDT1, PPP1CC, SIRT5, BRD8, MT-ND4, VDAC3, NTSR1, PRDX3, SUGCT, OXNAD1, EYA2, ABLIM3, NOS3, MRPS28, METTL5, LYRM9, NDUFAF2, SDS, WDR93, TREM2, ARMC10, HDHD5, MFF, SMCP, HDAC3, NT5DC3, C2orf69, MT-ND1, PDZD8, MRPL11, LETM2, TMEM205, MGME1, MRPS7, ABCG2, FKBP10, PIF1, TRIAP1, AKAP10, HAP1, BRINP3, UBB, UROS, CCM2, SUPV3L1, TRMT61B, MRPS27, APH1A, MT-CYB, NDUFA8, SCO2, MID1IP1, MTHFD1L, HMGCL, COX8C, MRPL10, MPV17L2, MDH2, GSK3B, ANXA6, ATG4D, MLLT11, PPP2CA, IMMP2L, HCLS1, TFAP2C, TIMM10B, CHKB, GPN1, ACSS3, ABAT, TXN2, CRTC1, GFM1, AIFM2, HSP90AA1, PEMT, MRPL30, MRPS18A, NDUFA13, BPHL, GBA1, RECQL4, PPARGC1A, CFAP410, WIPI1, IDH2, TLR3, DDX6, NR3C1, RPS6KA6, PTRH2, PDPR, PTGR3, YWHAH, ABHD8, HYKK, NDUFB8, BBOX1, MTHFD2L, ATP5MJ, MEF2A, PMPCA, NDUFAB1, GOLPH3, BMF, MTRF1L, PLPBP, PEX11B, CKMT1A, MRPL43, QTRT2, GLUL, HMGA1, MT-ATP6, TRIM39, GHITM, TSTD1, DLGAP5, CISD1, TFAP4, IDH3B, CARM1, BAG5, ATG13, SUCLA2, OPA3, PPP3R1, ARSB, DUSP21, MRPS2, HADH, TIMM44, AGXT, ATG14, BDNF, MRPL22, GK5, HELZ2, MYOC, CIDEA, MRPL20, FEN1, KIF1B, PDP1, MPC1L, VPS13C, MAP1LC3A, BCL2L1, NUDT9, GTPBP3, NIT2, SLC25A43, TXNRD2, PRMT6, NFKB2, MRPL27, MRPS11, GRSF1, SNPH, VPS35, PPM1E, TYMS, TXNIP, CCDC90B, PCBD2, HIGD2A, TOMM40, ACOT7, BCAT1, TWNK, ACO2, PCK2, GLS, CISD2, NACC2, LYPLA1, AGPAT4, KCNJ8, MRPL33, HSPD1, HINT2, SAMM50, COQ5, MRPL2, ACSM1, ETNPPL, TIMM13, DNAJC30, AUH, MRRF, SNAP23, PHYKPL, FASTKD5, ATP5MC3, FLAD1, ZMIZ2, IDH1, PGS1, DHFR2, BCL2L13, DCTPP1, RDH14, WASF1, SLC25A15, SNAP29, ABCD1, COX6C, PDK3, GCAT, PLA2G4C, NRGN, PNKD, HK3, G6PD, TRAK2, RPUSD3, MTUS1, ATAD3C, IFIH1, TRUB1, PKM, SLC11A2, IL1B, ACBD6, SIRT7, PHYH, SHARPIN, ENOSF1, QDPR, ABCA9, ASPNAT, ATAD1, MRPL18, MAPK8, MTERF1, PRODH2, SLC25A10, CLIC1, UBA1, NDUFB10, NCOA1, HGF, OLFM4, MRPL42, ETFDH, PARL, UBA52, HIVEP1, RHOU, GOT1, ACACA, ATG12, TUSC3, SERAC1, MYH14, ACSM3, MX1, ACAA1, MT-CO2, PIN1, TRAF6, ATP5F1A, THRSP, TCHP, MRPS22, PRORP, CYB5B, PDCD5, AKT1, CREB3L4, GPAT2, PNPLA4, MRPS31, C19orf12, STPG1, COX5A, RAB11FIP5, MRPL50, NOA1, TAMM41, ARG1, NDUFA9, CIAPIN1, AZIN2, ISCA1, CIBAR1, CHDH, TRMT2B, PDPN, MRPS21, AK2, SLC25A2, GCLM, RTL10, AKR1B15, UNG, ECHDC2, AK9, PUS10, TMPRSS2, TNFRSF1A, CRYAB, SLC22A5, CABS1, TOMM40L, TFB2M, MRPL54, CISD3, SMARCD3, HSPA5, AASS, PLN, BRI3BP, CHD9, JTB, TMX2, ATP5MF, FZD9, ENY2, THNSL1, MAOB, FDPS, CASP9, PPTC7, MARS2, NLRX1, PAM16, AGXT2, CTSK, COX11, MRM2, HSD3B2, HEATR1, TYMP, SLC25A39, ADCK5, FBXW7, TSPOAP1, CARS2, ATG5, MMP2, VPS13A, IQCN, HTRA2, VRK2, MAPK12, LRRK2, HEMK1, SLC25A18, STK11, LAP3, PRXL2A, RIPK1, CTSL, MRPS30, HADHA, TICAM1, POLDIP2, MIPEP, SESN2, VDAC2, PIP5KL1, MARK1, SLC25A1, HIGD1A, MRPS18B, MACROD1, ACADS, FANCG, DHRS13, GPT2, GPD2, NGRN, MRPL13, CCAR2, MECR, MRPS23, CBR4, ATP5PB, SLC44A1, MRPL58, FASN, MTFMT, PTCD3, MTARC1, NDUFS4, ADORA2A, UQCC6, GPX1, AARS2, TRIM14, DNAJA1, MOBP, SFXN5, ATP5PO, GPAA1, SPG7, GABPA, BDH1, HTATIP2, PARG, IRF7, CAVIN1, HIBCH, EPAS1, SCP2, SYNE2, C11orf65, OPTN, CALM1, GPX4, RPS3, SLC25A45, UBL5, ALDH4A1, PCCB, ATP5PF, ACSF3, ABCE1, SLC27A1, MTRES1, GCSH, PRELID1, FADS1, SLC30A9, URI1, ABCG1, MALSU1, PECR, ATP5MC1, RAB38, AMT, UQCC1, POU5F1B, DGUOK, AKR7A2, MPV17L, RNF144B, COX7B, OXR1, WDR35, SQOR, AGTR1, PRKCE, TRMT10C, AP3B1, CLPP, MMP9, DHFR, MRPL4, UXT, SFXN4, PTPMT1, TIGAR, RAB40AL, NADK2, SH3BP5, SMURF1, TRMT10A, MRPS10, ATP5ME, NDUFB4, USP36, BNIP3L, SLC25A20, NDUFB5, CIDEB, SLC25A44, SH3GLB1, SLC25A53, COX18, SLC25A40, SLIRP, PLA2G6, CBR3, DDX28, RNF5, LDHAL6B, MMP1, COXFA4, CDK1, GLYATL1, TMEM71, ATG9A, NDUFA5, NUDT19, MRPL40, MISO1, METAP1D, ACE2, SELENOO, ALDH7A1, PTEN, PPA2, HTT, SLC25A30, LYRM7, PUS1, PLA2G4B, DHODH, NOS1AP, GLYATL2, AFG2A, S1PR4, P4HA1, GSTK1, PTCD2, AMBRA1, CRYZ, SECISBP2, PICK1, KYAT3, BOLA3, SYNJ2BP, DYNLT1, PRKAB1, DIP2A, ADHFE1, OGDHL, UQCR10, LRRC59, HEBP2, SLC25A12, NIF3L1, MIEF1, OPRD1, IRF3, TMEM8B, SDHAF4, CLPX, MIGA2, YWHAB, THG1L, OGG1, UBE2L3, MAP2K1, STYXL1, COA6, NOS1, NOL6, CAMKMT, CYBA, ATG2B, SLC39A8, MAPK3, APOO, ATP5PD, NSUN4, SPAST, SPNS1, UQCR11, GSTZ1, GLYAT, SLC25A42, SLC25A38, GOT2, NDUFA3, COA1, ECI1, ALOX12, NLN, TP63, NDUFAF8, JUN, FDX1, DAP3, BAK1, OSGEPL1, BCKDHA, MFN2, CRTC3, DLD, CLU, NECTIN2, SRC, STARD3, H6PD, MTIF3, TIMM29, MRPL49, MRPL44, UQCC2, TFDP2, CASP1, COQ10B, PSMB4, GZMB, NEFL, RFK, MTX1, SPTLC2, MFN1, HSD17B4, MIMS1, MRPS26, SPART, CPOX, MAIP1, PDK4, DNAJC11, GARS1, SORD, ECI2, NDUFC2, CLIC4, AVP, ACOT9, TBK1, LDHB, AMACR, CS, SERHL2, PRKAA2, MRM3, NFU1, AGTPBP1, NOC3L, GLUD2, SDHAF1, FAM124B, HSP90AB1, SLC27A3, PRELID2, VAT1, HIGD1C, SLC9B2, ATP5IF1, MYCBP, TMEM135, FAHD1, ETFB, COX7B2, ECSIT, COMTD1, SCO1, AGMAT, TIMM21, ACAD8, VARS2, RNF41, TMBIM6, CHCHD7, BNIP1, PPP1R15A, RB1, RSAD2, NSUN2, NR4A1, DND1, MTIF2, MAPT, SURF1, COA7, CYP2D6, TMLHE, PDE2A, MYL10, ATP5F1D, HTD2, TTN, EPHA4, PSEN2, IL6, KAT2A, GCK, GLRX5, ETFA, STOML2, ABCD3, PANK2, MT-ATP8, KGD4, FMC1, IMMP1L, CDC37, GDAP1, PACS2, HSDL2, LRRK1, YJEFN3, SUCLG1, MT-CO3, PHB1, GTPBP10, ALDH6A1, IARS2, CEP89, MTO1, DNM3, NCBP1, NFS1, BECN1, PGAM5, NDUFC1, PNKP, NBR1, ACSBG2, GRAMD4, ATP5MG, TRAF3IP3, AURKAIP1, FUNDC2, METTL4, SLC25A32, PTS, TRNT1, PIGBOS1, TRAF3, FASTK, TTC19, NSUN3, ZDHHC6, PPOX, DGLUCY, CSNK2A2, NCSTN, ME2, BTD, DCAKD, TP53, NDUFS3, WDR45B, SLC8A3, PRELID3B, PRDX6, HPS4, MICU1, NDUFS1, ATP5F1E, IDI1, MARK2, ATAD3A, ACOT13, BIK, YRDC, CLUH, CYP11B1, PLA2G4A, ABCB8, UBE2J2, COMT, MICU3, CRAT, RAB11FIP3, RNASEH1, DIMT1, CREBZF, TK2, GRPEL1, CALM3, PUSL1, TIMM9, DDHD2, KMO, CAMK2A, DUSP18, PPM1B, RB1CC1, CDC25C, PXMP4, MTG1, AIM2, IMMT, RPS6KB1, COX4I1, JARID2, SARM1, GUK1, OXA1L, SARDH, CCK, HRK, ATP2A1, ATF2, TEFM, TMEM70, AIFM1, PRDX5, GATB, COA5, ARGLU1, GABPB1, MRPL46, TST, PLEKHN1, NEB, CMC1, BCS1L, FDX2, PRDX4, SREBF2, SLC2A4, DBI, COX14, TLE6, SLC25A3, SLC25A29, PDHA1, CTTN, TMEM65, PTCD1, GLYATL1B, CMC4, MT-CO1, PLIN5, SLC25A36, TNFSF10, SLC25A37, IFI27, GLOD4, PERM1, NDUFAF3, TIMM50, MRPL37, GRPEL2, MAP1LC3C, COX15, PLAUR, PARP9, NDUFB7, NDUFAF7, OXLD1, MAPK9, APOOL, FTH1, BNIP3, SPHK2, BCLAF3, NARS2, P2RY12, ME3, BCAT2, FZD5, HARS1, CHPF, ALDH1L2, PARS2, ADH5, DNMT1, MRPS17, SPATA18, ALDH1L1, TRAK1, RPIA, COX7A1, COX6B2, SP1, CLYBL, LYPLAL1, NDUFS6, SPHKAP, PARK7, PRKACA, CASP14, ALAS2, PAK5, RNASET2, PET100, HPDL, DOK7, ACOD1, TMEM14C, KARS1, DHRS7B, VCP, ATP5F1B, NME4, ACSS2, TP53AIP1, FOXO3, ABHD10, CHCHD10, NDUFA10, TMEM11, HSD3B1, RMDN2, BRAT1, RARS2, COX5B, ZBED3, CCNB1, GTF3C4, RRM2B, GSTP1, GGCT, ACADM, PFDN4, TOMM20, ATP7A, FIS1, ABL1, KLC2, MTRF1, NRDC, CAV3, RHOT2, TMEM14B, AFG3L2, SIAH3, MYOM2, LACTB2, GFM2, MTPAP, TXNRD1, CYB5R3, COASY, NDUFS5, ELAC2, C10orf67, TRIT1, APEX2, HSPA9, ARL2, DNAJC19, GIT1, PRSS35, CMPK2, PCK1, GYG1, BAG3, HSD17B8, MRPL23, CNP, AGBL4, DNM2, CREBBP, TFAM, HMGCS2, COX6A1, HAGH, AGPAT5, COX20, HIGD2B, RNF122, TEX10, FASTKD4, CYP1A1, MAN2A1, RMDN3, ACAD11, SDR39U1, TFB1M, AGK, MPST, NDUFV3, ELK3, CSKMT, TOMM20L, TMEM186, PARP1, CPT1A, RHOT1, LYRM2, FATE1, SIRT3, ATPAF2, STARD7, SPATA20, FDXR, MIEF2, ADCY10, SMIM8, CPNE3, DCK, RAB24, COX16, GADD45GIP1, PREPL, MOAP1, ARIH2, NGDN, CGAS, STARD13, C1QBP, ATP5MK, PHB2, CHPT1, ANXA1, MCCD1, MTFR1, FECH, SREBF1, TOMM5, SGK1, GCKR, ACAA2, FOXO1, NAIF1, NOX1, FBXL4, CTNS, ABHD4, IKBKE, SLC25A34, MYEF2, PLGRKT, RAB32, LDHD, C5orf63, PYCR1, TIMM23, SLC25A31, SLC35F6, GABARAPL2, ACSL5, ATP7B, MUL1, SLC9A1, RAB5IF, CYP2E1, VPS13D, CASP2, ACBD3, MRPL19, FABP1, PPM1K, ERAL1, COX6A2, USP46, MED1, IDH3A, DTYMK, ABCB10, DBT, CYP2U1, COQ2, YWHAQ, CDK5, ATAD3B, RACK1, SFN, CCL27, DNM1L, ELK1, COX17, HCFC1, DNLZ, GTPBP6, BLID, MRS2, HARS2, MRPS24, RBFA, CMC2, ROMO1, BSG, C15orf62, NIPSNAP3A, MICALL2, MYG1, SLC19A3, LETM1, POLB, ANKRD37, MRPL3, POLQ, PMAIP1, MAP1LC3B, FUS, CYP11B2, NAGS, ECHDC1, UBIAD1, HUWE1, VHL, NUDT1, PGR, NUDT13, ESR2, COXFA4L3, EP300, TBL1XR1, SLC34A1, SSBP1, MSRA, PRKN, VAMP1, RNF186, MICOS10, DNAJC15, SDHA, ISCA2, BAX, ABCB6, ARF5, ZBTB6, MTX2, HINT3, COQ9, HKDC1, RXRA, MAVS, MRPS5, MPC2, PEX5, SLIT3, SETD9, EXOG, PET117, BLOC1S2, POU5F1, CYB5R1, MLYCD, DUS2, IREB2, HSCB, ALDH2, MAP2K2, OMA1, FAHD2A, PDHX, ACSL6, TMEM102, NDUFS7, GCDH, ALDH3A2, ASB9, FXN, LIG1, CA5A, DARS2, COQ8A, ALKBH7, STOM, AK4, G0S2, DHX36, CRLS1, EPHX2, MRPS16, PIN4, HK1, MAPK8IP1, CHCHD6, ECH1, OXCT1, CA5B, KYAT1, SPIRE1, GK2, ACSM2A, TDRD7, PM20D1, PRKAG3, SMIM20, SDSL, AKAP8, NIPSNAP1, EARS2, TIMM10, RHBDD1, CROT, BOLA1, PRDX2, MSRB2, MRPL24, NDUFB9, UQCC4, HSDL1, ADSS2, RIGI, CYCS, BCO2, RAP1GDS1, TLR7, MAP1S, UCP1, PPP2CB, PPIF, MRPL53, ACSL1, YWHAZ, NME6, NOX4, MRPL14, MCUR1, YME1L1, FASTKD2, ARID4B, FKBP4, ADCK2, ATP5MC2, POLG2, CYP27C1, BAD, SLC25A13, CYP11A1, DMGDH, CKMT2, GTPBP8, NME2, POLR1G, DCXR, TARS2, ETFBKMT, MXD1, EFHD1, DNAJA3, MLXIP, COX7C, PITRM1, CXADR, TOP1MT, COXFA4L2, MTLN, VDAC1, UQCRFS1, DDHD1, FGR, GIMAP8, SQSTM1, BCL2L11, TARDBP, OXCT2, NME3, DHTKD1, ATP23, PPP1R13B, PI4KB, SLC25A23, PRKAB2, DMPK, MT-ND6, SLC25A24, SND1, C10orf88, TOMM34, IFIT2, MRPL48, PTPN11, NIPSNAP3B, MRPL36, BID, NAMPT, ARMCX3, HLCS, TFRC, MRM1, ACOT12, NFKB1, ALKBH1, MTFR2, MTM1, ARMS2, PDK2, SAE1, PSMD10, RGS2, OSBPL1A, ACSM2B, XRCC3, PDP2, ACBD7, CEND1, CAPRIN2, ALKBH3, TSC2, NDUFAF6, CAPN2, SLC4A5, TCAIM, AK3, STAR, KYNU, GLUD1, GFER, LRPPRC, CAPN10, XAF1, TIMM8B, DIABLO, ACADL, ATP5F1C, COX7A2, SLC25A14, ARL6IP5, MAPK10, CEBPZOS, MICU2, LPIN1, MTHFD1, TOMM6, GLRX2, SDHB, PPP2R2B, MUTYH, SLC25A25, SLC25A52, DDX1, NUDT6, LETMD1, ADAM28, NDUFAF4, TUSC2, CCDC127, HSPA1L, PTGES2, SLC25A35, TIMMDC1, NMNAT2, OGT, MRPS12, NDUFS8, SIRT1, IFI27L1, PNPT1, CAMK4, MCCC2, GABARAP, USP15, FIBP, STX17, RNF185, SARS2, MRPS34, MTERF2, ZFYVE1, NIT1, VWA8, DDX21, KDR, ALAS1, PAICS, STOX1, DCAF8, RAD51C, PID1
Column: 41598_2024_85035_MOESM11_ESM.xlsx-Table_S1-Mitochondrial_Genes_n_2030

Genes (771): ADAMTS12, KRT17, ZNF423, ANGPT2, MDFIC, CYBRD1, CORIN, LRRC17, SCLY, SYNGR1, FEZ1, SORBS1, ADAMTS2, LOXL2, PALLD, TMEM132A, MOCS1, PER1, C1QTNF3, GNG11, PLPP1, TTC28, DTNA, AHNAK, PTPRS, KANK2, SERPINE1, NIBAN1, HSPB8, NEXN, FGFR1, METTL26, DNAAF9, ADCY5, MEDAG, ADAMTSL2, MAP1B, WFDC1, ZNF287, C1QTNF2, TAGLN, TSC22D3, GSN, DPT, SCG2, FERMT2, KIF26B, FJX1, POLR1C, FBXO32, HHIP, MYL9, TMEM25, GPR162, ADAMTSL4, DSEL, SUGCT, TST, CPE, ITGB3, TWIST1, PLCL1, ACAN, SGIP1, MAOB, APLP1, ZEB2, CDH11, CBX6, SNRPN, PODN, CES1, KLF12, TLE4, ESM1, ADAMTSL1, PI15, TNS2, CST1, MASP1, SLC6A6, ADGRD1, PTGS1, CTSF, GALNT15, COL10A1, VSTM4, EDNRA, LPP, CYS1, PDE1B, ADCY2, KCNMB1, CYYR1, TSPAN2, UNC5B, SEMA3G, TEK, S100A3, KIFC3, C7, LGALS3, PTGFR, DIXDC1, RTL5, PLAU, TRPC6, EGFL6, ABLIM3, FLNA, PRR7, COXFA4L2, DACT3, NKX2-3, PHYHD1, CLEC14A, NPR1, DDX39A, ADGRL2, THRB, SYNE1, SFRP4, ZNF772, F2RL2, VASH2, IGFBP6, TBC1D9, CNNM2, NDRG4, ITGBL1, PPP2R3A, HOXD10, RSPO3, ADGRL3, HMCN2, GAMT, PLPP7, MFAP4, CNN1, TGFB1I1, GREM2, LIMS2, F12, JAZF1, TRPC1, GPA33, AXL, AKAP12, ARMCX1, RIMKLB, BMERB1, ZNF549, PRADC1, ARRDC4, RBPMS2, CTF1, ANK2, MRGPRF, DPCD, COL4A1, GALNT17, PCSK5, BHLHE41, SHISAL1, NXPH3, BDKRB2, PRX, EXOSC2, COL27A1, KCNMA1, MEIS2, INHBB, ZNF304, KIAA1549L, PBX4, ARHGAP28, PPP1R3C, CAVIN2, TIMP1, NOTCH3, PLOD2, CDR2L, COL12A1, STON1, FOXS1, BCL2L12, SNRPF, ECE2, BEX4, P3H1, PLEKHO1, TUB, RASL12, AKAP6, PODNL1, RECK, BST1, SLC22A17, FOXP2, SRPX, SRM, PLN, LMOD1, PITX1, GYPC, TTLL7, SFRP2, EMCN, CACNA2D1, NEGR1, ACKR1, PHLDB2, RHOJ, EML1, BMF, CNIH3, THBS4, ADAMTS1, ZFP28, OLFML2B, ITPR1, ZNF677, CLIC6, FBLN1, CD302, GHR, ARHGAP6, ZNF569, LRRN4CL, FAM124A, TPM1, PSD, ZNF347, CAVIN1, CBX7, ADAM12, CCN4, TNS1, NTN1, FGF2, SUSD2, RUNX1T1, ZCCHC24, POPDC2, SYNM, DIO2, AMOTL1, LEF1, GABRD, AQP1, BMX, ITIH5, TMEM88, TMEM54, MATN3, COMP, GAREM2, NAALADL1, FOXF1, SOX17, LMO3, STMN2, C14orf132, CFH, PKIA, PRDM6, SMAD7, ZMYND19, SELENBP1, KLF8, TMTC1, FAT4, ZNF415, TSHZ1, WNT2, PAMR1, TMEM47, LIFR, DZIP1, GNAL, PMEPA1, SMIM10, MAPK10, COL1A1, TCF21, SH3BGRL, FAM161B, CDH23, LDOC1, AOX1, EMP1, ENTR1, MARVELD3, INAFM2, AR, IL1R1, PLS3, RAB30, ACSS3, APBB1, F8, FAM162A, RERG, MEIS1, CNRIP1, DCN, PTGIS, CPQ, FLRT2, NBEA, GLI3, RNF150, CHTF18, FBXO17, LEAP2, WNT2B, TCEAL7, FAM110B, ZEB1, TSHZ3, CHSY3, ZNF154, SPARCL1, BICD1, SSBP2, ARHGAP10, RAI2, CXCL12, LYL1, EFEMP1, PDPN, PDE1C, VAMP2, CACNA1H, SCUBE2, CLIP3, MITF, PELI2, PDK4, COL11A1, COL5A2, TUSC3, TP53INP2, UBTD1, ZFPM2, SECISBP2L, PLIN4, PCDH7, CYGB, PJA2, ATP8B2, SLC8A1, TMPRSS2, DNAJB5, PRELP, SERTAD4, ATAD3B, WNT5A, PRMT1, FBLN5, THBS2, SHE, GPM6B, GPC6, CYP1B1, SLIT3, MYLK, ZDBF2, ITGA7, ZSWIM4, SYNC, KLHDC8B, CADM1, FNBP1, SPARC, IFRD2, FBLN7, SPHK1, DKK2, EBF1, CPAMD8, SSPN, TAL1, SLC36A1, HIF3A, PBXIP1, ATL1, CSMD2, A2M, DCLK2, ALKAL1, LYVE1, CCNE1, FAP, EMP3, OLFML2A, TCEAL3, FADS2, ARHGEF25, PDE3A, EFHD1, NACAD, LRRN2, MYH11, SFXN3, GAS7, RAVER2, EHD2, CPED1, LAMA2, GULP1, GFRA1, GPBAR1, ZNF853, GAS1, WNT5B, PMP22, PDLIM3, MYOCD, KCNN3, LAMC3, SMPD1, LOXL4, DES, FRZB, FAM107A, SYNPO2, TCF7L1, NGFR, PDE5A, ZNF880, MYCT1, CHCHD10, MDGA1, CHRDL1, ZNF467, FGF7, TRABD2B, NFASC, TAFA5, RGS16, SCN4B, NPM3, MYOM1, THSD7A, CSRP1, SLC22A5, SDK2, PNMA8A, SULF1, NOX4, SUV39H1, EDNRB, COL1A2, UNC5C, FILIP1, FLNC, TMEM200B, HECW2, CTHRC1, DMD, COL14A1, CCL11, DHRS11, ROR2, MAGI2, ADAM23, MPDZ, PGF, PEG10, CLMP, CLSTN2, LMO2, CCDC136, SPOCD1, SUSD6, COL8A1, POGLUT2, GABARAPL1, ANKRD65, CALD1, MAN1C1, CTU1, ANGPT1, CLDN5, FSTL3, TRAP1, ZNF354C, EIF4EBP1, NRXN2, DNAJB4, RNFT2, PCDHGC3, KLHL17, TNFSF11, HMGA1, PBX1, TTC38, LYNX1, ANKRD9, TMEM158, IL6ST, PPA1, HDAC9, FXYD6, PEX11A, FGF13, B9D1, CHPF, EPM2A, STRA6, SCARA3, ECM2, MFAP5, YDJC, DST, TNXB, SELP, ACTG2, SPRED3, STC1, RAB6B, CDC42EP5, CALB2, THY1, FAM13C, PREX2, HSPA2, RGMA, CNTN4, SLC7A2, ATP2B4, DAAM2, ZNF43, RUNX1, OLFML1, PAQR8, PRKG1, ZSCAN18, RBMS3, ECE1, SLIT2, SALL2, ROR1, COX7A1, TSPAN11, C3orf18, PPP1R14A, FZD1, L1CAM, SETBP1, CKMT1B, SPEG, POPDC1, CAV1, AOC3, CDKN2B, CFL2, SALL4, LZTS1, XPNPEP3, RET, CPXM1, RGS5, SYNPO, MEF2C, DDR2, RARRES2, MAP1A, MARCKS, SV2A, WNT9A, CAP2, ST8SIA1, MAP9, ST6GALNAC3, PALM, NMUR1, ELFN1, PTGER3, RCAN1, EVC2, PRICKLE2, MFAP2, NCAM1, DCLK1, KIFC2, ADCY9, CKMT1A, PLAC9, RNASEH2A, SVIL, COL5A3, CRYAB, PLSCR4, CLEC3B, NDN, WIPF3, VIP, PLEKHH2, PTPN21, ZNF518B, TAMALIN, CASP5, OLFML3, FOXF2, SPON1, ARHGAP42, IRAG1, GPX3, FAM171B, FBLN2, LEPR, RCAN2, NPTXR, UBE2S, HSPB6, SERPINH1, CCNO, PALMD, KCNAB1, JPH2, PYCR1, ADAMTS8, MGP, CPNE8, HACD4, CCL20, JHY, EPHA3, TSPYL5, EPHX2, SNAI1, SALL1, PDGFRA, ILK, COL5A1, PDZRN3, PDGFD, ADAMTS4, CHST15, PXMP2, SVEP1, WDR90, CCL21, OLFM1, FHL1, PCDH19, TRPV4, AKR7A3, FKBP10, WASF3, TIPE3, ALKBH2, CLRN3, EFS, PYGO1, KLF9, LGALS4, EDIL3, FOXN3, MEOX1, APOD, PRRX1, ARNT2, GPRASP1, ADAM33, ITGA11, SHISA2, ZNF568, TDRP, ZNF662, CLDN7, PGM5, HSD17B6, CPXM2, UCHL1, PDE1A, TNFSF12, LGI4, CILP, ETHE1, MAB21L2, MAGEH1, FBXL7, BNC2, PDLIM2, EPAS1, ARL4D, JAM2, PTN, TUBB2B, MMRN2, MPP2, NNAT, ROBO2, PHGR1, STARD9, ADAMTS6, NRXN3, KRABD3, TACR2, ACACB, PLPP4, VPS35L, P4HA3, ACTA2, RAB3B, CCM2L, TRAK2, SSC5D, CLU, CERS4, GNAO1, SCN1B, ANKRD6, EYA2, FADS1, GNAI1, TMOD2, CCDC80, S1PR1, TRAIP, ZNF469, SYT11, SUN2, RGL1, BOC, FBXL22, PDE2A, SDK1, ZNF134, INHBA, EXOSC4, MSRB3, REEP2, VAT1L, PDE7B, PRICKLE1, BGN, SPART, PCDHGB7, SGCE, ANOS1, ZNF528, PLPP3, MMP11, TWIST2, PKIG, GFUS, LCN2, JAM3, CDIP1, MEGF6, ITGA8, ZFP82, ADAMTSL3, AKT3, TSPAN18, BTBD19, TPM2, COL7A1, MPC1, PPP1R12B, HERC5, VGLL3, SNCG, CHRNA3, STEAP4, LRRC15, HSPB7
Column: 41598_2024_85035_MOESM11_ESM.xlsx-Table_S2-Genes_of_turquoise_module_n_774

Paper: PMC11842742 (part 1 of 2)
